Source: Rummagene, which extracts columns of genes from supplementary tables. Genes are given as human symbols even where the study used another organism, and not in the table's order.

Genes (8): HDAC1, EP300, KAT6A, HDAC2, HDAC6, HDAC5, HDAC9, KAT6B
Column: fcell-12-1447939.nxml-TABLE_1-Regulator

Genes (7): HDAC9, KAT6A, KAT6B, HDAC2, HDAC5, HDAC1, EP300
Column: fcell-12-1447939.nxml-TABLE_2-Regulator

Paper: PMC11464462
